Source: Rummagene, which extracts columns of genes from supplementary tables. Genes are given as human symbols even where the study used another organism, and not in the table's order.

Genes (7): CDK1, CDK2, IL6, LMNB1, SIRT1, SIRT6, TCEAL1
Column: 12885_2025_Article_15317.nxml-Table_1-Gene

Paper: PMC12729005
